Paper: PMC8349489
Source: Rummagene, which extracts columns of genes from supplementary tables. Genes are given as human symbols even where the study used another organism, and not in the table's order.

Column: 12885_2021_8630_MOESM1_ESM.doc-4-Plasma_Biomarker; 12885_2021_8630_MOESM1_ESM.doc-5-Plasma_Biomarker; 12885_2021_Article_8630.nxml--Plasma_Biomarker
Caption: (the names of the institutional review boards or ethics committees are provided in the **Supplement**)  Additional file 1
Genes (7): MET, VEGFA, AXL, CA9, HGF, GAS6, KDR

Column: 12885_2021_8630_MOESM1_ESM.doc-6-Plasma_Biomarker
Caption: (the names of the institutional review boards or ethics committees are provided in the **Supplement**)  Additional file 1
Genes (5): GAS6, MET, AXL, HGF, VEGFA
